Paper: PMC4177847
Source: Rummagene, which extracts columns of genes from supplementary tables. Genes are given as human symbols even where the study used another organism, and not in the table's order.

Column: pone.0108200.s002.xlsx-Sheet1-Table_S2_Primers_used_for_qRT-PCR_validation
Caption: gene β-actin was used as an internal reference. All primer sequences are listed in **Table S2**  Primers used for qRT-PCR validation. (XLSX)  Click here for additional data file
Genes (15): ASIP ECE2 EDA HSPG2 ITGAV MREG PMEL PTK2 PTPN21 SDC2 SFRP5 SOX5 TRAF3 TYRP1 WNT5B

Column: pone.0108200.pdf-1-Genename
Genes (12): ASIP CACNA1C CDC42 FGFR2 FOSL1 GNAQ MAPK8IP3 NLK SENP2 SLC7A11 SRF WNT5B
